Paper: PMC10270192
Gene lists read by software from the paper's tables and supplementary files (Rummagene). Names were converted to human gene symbols, whatever the organism studied; row order is not kept.

Column: supp_gad.350275.122_Supplemental_Table_S5.xlsx-DEP_output-DEP_output_from_FLAG-IP_MS
Caption: Supplemental Material
Genes (1751): TBC1D15, AARS1, NFKB2, ALDOC, RPS3, RAB5C, HSPE1, DCD, NIPSNAP1, NUTF2, AMD1, RCN2, SMNDC1, CERS2, ANXA7, RTRAF, TRMT1L, METAP1, NDUFS1, HLA-C, PRPF38B, UTP18, POLR2C, HMGB1, WDR45B, RPS17, DARS2, DIAPH1, SMARCAD1, SLC25A6, ACOT13, PPA2, NXF1, PSMB2, WBP2, ELOC, ZC3H13, SMARCA5, RBM12B, PTPN11, UTRN, DNMBP, LDHB, RPL5, DDX47, PRPF3, NDUFV2, ACTN1, ALDOA, SAFB, RAB1B, IDH1, OXCT1, FLYWCH2, DHFR, KIF22, RPS27, ASMTL, RPS6, LIMA1, SF3A2, ACAA1, CDK6, SP3, ADRM1, IMPDH2, MRPS34, ARHGEF1, HSD17B4, CWC22, HADH, XPOT, DHX16, AP2B1, PDLIM5, EEF1B2, MCM2, VDAC2, HMGA1, PWP1, ERO1A, HSD17B10, TRMT112, RPS2, SBDS, ABCE1, BPTF, CDK5, DNAJA2, PES1, CNOT12, PSMC1, PFDN4, PAFAH1B3, NDUFA13, MCM6, VAPA, NUP133, AGPS, ATOX1, ATP5F1B, GEMIN4, MRPL28, CD2BP2, ABLIM1, TIMM44, BCCIP, WDR36, USP14, NSUN5, MTCH2, PLAA, FAHD2A, ACADVL, HPF1, LRRC59, DCAF13, SACM1L, MYO1B, ERP44, BPNT1, MRPS30, SDF4, GPHN, ALDH9A1, SRM, TTC4, TMEM70, ACTR10, PPP2R5D, LMO7, PCBD1, POLDIP3, TBL3, ARHGAP23, SART1, LARP1, ZCCHC8, CLUH, ILK, DMAP1, ATP6V1E1, ARMC8, FDPS, MSI2, PLRG1, PHB1, NDUFB10, SNRPG, KHSRP, RNPEP, FSCN1, GADD45GIP1, HMGCL, RARS1, MTHFD2, NUP155, LARP4B, HNRNPC, HDGF, OTUB1, PSMD8, PFN2, RING1, SMU1, PHLDA2, FABP5, EXOSC6, PAK2, CNPY2, PCK2, RAB11FIP1, TTLL12, FAHD1, PDRG1, NUP205, RRAS, RBM15, HNRNPA3, CHTOP, SUGT1, ATP6V1A, IDH3B, SPINDOC, TUFM, PGM3, VPS45, SKA1, NELFCD, SAMM50, SPIN4, MAK16, ATP6V1H, RBMX, GTF2E2, ATXN10, METTL26, VPS4A, TMCO1, PTCD3, TNIP2, WDR3, ARHGEF7, ENY2, DNAJC8, GART, GDI1, PPIH, GANAB, SNRPN, PAF1, PRMT3, BSG, ABHD10, CMPK1, HAT1, UBTF, NLE1, MRPL53, MPST, SEC31A, SRPRB, BMS1, ARL1, UCHL5, NDUFS8, PSMD9, TFRC, CLTC, SDSL, PUM3, SLC25A1, LONP1, CCDC12, CUTA, ACACA, AKT1S1, FTO, SARS2, LYZ, POLD1, SLC25A24, OGDH, RPL19, ERLIN2, EXOSC9, UBXN1, SDHB, DHX15, TBC1D4, SND1, UBE2V1, CARS1, RANBP10, BOP1, MKI67, NCBP3, RBM8A, EIF3B, ZFHX3, SART3, HMGB2, PYCR2, SARNP, H4C1, GMFB, CASP14, ECPAS, AFG3L2, NAP1L4, LRPPRC, GIT1, PSMA1, RPL15, ARPC2, IDH3A, TSG101, RPL7A, ARPC1B, AGK, DHX36, SNTB2, ODR4, RPL28, CPNE7, PITHD1, TIMM50, SHMT2, LYPLA2, IPO7, ATL3, RPS27L, GTF3C4, SLC25A11, DCK, CIAPIN1, IGF2BP3, RPS14, SSRP1, PLEC, NDUFA9, SON, CTR9, DVL2, UBE2O, DNMT1, RBM17, TWF2, AQR, GLRX3, PRRC1, KIF5B, RPL38, PAPOLA, RPL21, SUPT16H, EIF3G, MGA, NUP210, ATP1B3, H3C1, SMARCA4, AKAP12, PFKFB3, ARHGDIA, MRTO4, SNW1, HSPA9, AIFM2, NUDCD1, ZFAND1, WDR26, PKN2, SLC39A14, RPLP0, MYOF, MAP4, PAPSS1, CYFIP1, NANS, ZFYVE16, USP5, SUMF2, ILF3, C1QBP, SNRNP40, BTF3, RPAP3, RHOT1, MYO5B, RPS13, RBBP6, CLNS1A, KIF23, RPS18, SNRNP70, PRKDC, FDXR, VIRMA, HLA-A, HARS1, THOC2, CFAP20, RAD23B, GBF1, PSMA2, SYNE1, ACAP1, MACROH2A1, MRPL40, VPS35, CNP, FXR1, NOL11, ACOX1, RPL10A, SMURF2, PALLD, IPO8, CPSF4, NOP2, AP2A1, COPS8, COLGALT1, PGRMC1, ATP5F1C, YRDC, EBF1, PNPT1, LSM12, HIBCH, BUB3, RPL35A, SLC25A10, MYH14, PRP4K, SRGAP2, DOHH, ATG3, CDK5RAP3, TXNRD1, COPG2, CLPX, POLA2, RAB5A, SEC61A1, ME2, TIGAR, SYNCRIP, PGM1, PRPF38A, STT3A, SCRIB, ASPH, DCPS, DCBLD2, KRAS, FMR1, CDK1, STIP1, SET, GPI, RPL23A, PSIP1, LPCAT1, MOGS, SGPL1, SEPTIN11, PSMA3, OGFR, OAT, PABPN1, GET4, CPSF1, MRPL45, TCERG1, LGALS3, PPP6R3, PRKAR1A, NOP56, RPF2, RANBP3, PLCB3, HEXIM1, DNAAF5, PTPN1, GALK1, SF3B1, RPRD1B, GNB2, PSMB1, PMPCB, HEATR1, WDR5, POLR2A, PPM1B, TRIP12, TRMT1, RANBP1, CDC42BPB, PRPF19, CLTA, MRPS27, CWC27, SLAIN2, EIF3M, CALR, PPM1G, RPS15A, ABCD3, OSBPL8, RPS11, ENO2, PNISR, UBE2L3, HYOU1, COX6A1, LAMP1, STAU1, NUCB1, MNS1, SUPT4H1, SURF4, IK, PARP4, PSMG1, NAXE, RBM22, ESYT2, CIAO1, UQCRC1, CRYZ, RPL24, DPP7, CARM1, RAB6A, MYH10, HDHD2, EIF3I, NDUFAB1, GOPC, NAA10, DDOST, SF3A3, GAPDH, LGMN, CISD1, PWP2, CHAMP1, SNRPA1, CORO1B, ITGA2, RRS1, DHX38, PRPF40A, PIP4K2C, NUP160, SH3GL1, DDT, CBFB, MYO9B, SEC23IP, NUDT21, RPS7, SLC25A4, DBR1, ZNF638, ANXA5, CDC37, ARPC5, BAIAP2, AP1G1, BOLA1, PRKRA, ANXA3, SCD, SMCHD1, NEK9, CYB5R3, ZC3HAV1, HNRNPDL, MRPL58, FH, PIGK, PSAT1, ATP5IF1, TPM3, TUBGCP3, SUPT6H, ATP1A1, TOMM70, HSDL2, HGS, PPP5C, RPS20, CFL2, RPL13A, UBE4A, CAPZB, HADHB, AHSA1, TBCB, BLMH, UQCRFS1, USP11, HNRNPUL1, RPL29, PRKAG1, ANP32A, HBS1L, EIF3E, GTF2F2, RECQL, SPRYD7, TKT, TM9SF3, NARS1, ATAD3A, ALDH18A1, HNRNPA2B1, PSMD3, MPHOSPH6, MRPL13, FLOT1, EMG1, MPDU1, RALY, CMAS, NOLC1, RCN1, FLNC, ZNF622, CASP7, MOB2, TPD52L2, MOB4, SAAL1, LSM3, PAM16, FAT1, KARS1, TMTC3, PPFIBP1, NPM3, PSMD13, PDHX, RPSA, MRPL48, SUN1, DERL2, PFN1, IGF2BP2, ACTR3, PDIA4, CSNK2A1, FAM120A, HMGB3, TBCA, NAP1L1, MYO1D, ISYNA1, SRRT, AAAS, ALDH3A2, FRG1, PPM1A, PPIE, PITPNB, EEF2, DROSHA, FIP1L1, RPL14, RANBP9, GLYR1, PHF6, CAPZA1, NCLN, ZYX, MACF1, PREP, MRPL33, PYCR1, DDX23, TXNDC17, ATP6V1B2, TP53BP1, FXR2, PDXK, CPSF2, HSPA14, PRPSAP1, SHKBP1, ZNF780B, PSMB5, ZFR, ACP1, VDAC1, CSTB, MAGOHB, RPS15, FASTKD4, COPS3, RPS16, MVD, RPL12, SCP2, GSTP1, TRIP13, PBK, DLAT, RBM26, CTBP2, NUBP1, C1orf35, CAMSAP3, SMARCB1, FKBP4, SEC23A, TES, DDX49, UBR4, TMED5, QRICH1, RNF2, TNRC6B, SLIRP, H1-0, SOAT1, BCAS2, GRB2, PURA, SPTLC1, RHOF, PDLIM1, EPS8L2, LYAR, H3-3A, ACTR2, GDI2, UHRF1, DCTN1, HK1, BRIX1, CANX, POLR2B, TRIP6, CAP2, RPS8, ACADM, DARS1, CRLF3, ZNF207, SF3A1, PRDX5, RCC2, PFAS, RPL27A, GLOD4, MRPS7, MRPS35, OPA1, PABPC4, SLC1A5, ALDH7A1, TFB1M, WDR75, GNB1, MDH2, PFKP, SLC7A5, BOLA2, SNRPE, DCTN3, MYO6, TRIM4, NOL9, MYL12A, SNX27, RAB18, SYF2, TRMT10C, FLNA, HYPK, GRHPR, ITGB1, PNN, CNBP, SAP18, PIR, COPA, LPP, DUSP4, CPSF3, OSBP, MDC1, EZR, TST, RABL3, UGGT1, ZW10, PSMD10, EIF4H, RPN1, INPP1, MRM3, GID8, NCBP1, SDHA, SRPRA, CORO1C, RPL22L1, CAMK2D, RBM27, MRPL17, MT-ATP6, COXFA4, RPS12, AIFM1, AKAP8L, RTCA, NPEPPS, ACO2, SRSF9, RAB11B, NOL6, EHD4, ARHGEF2, HDGFL2, COPG1, SNRNP200, SNRPF, GNA11, ITGA6, ETFB, NDUFA10, UBE2I, NUP35, TXNDC5, MYG1, HACD3, DDX41, TTN, ACTN4, NUP153, TNPO1, OLA1, KEAP1, ABCF3, IDH3G, TMOD1, FAM50A, ARPC4, NUP107, GTF2F1, SAR1A, SRP9, TK1, RHOG, SF3B2, UQCRQ, FTSJ3, NIFK, MBNL1, GPS1, USP9X, RNF20, APEX1, ZC3H11A, GSTK1, ATP5F1D, MTAP, DHX30, NT5DC1, HINT1, NDUFB4, GSN, RPL22, NTMT1, LAD1, CHERP, GOT1, ZFYVE26, PPP4R3A, NAMPT, TPM4, ELAC2, S100A10, NUDT16L1, DKC1, UBE2A, ABCF1, FBL, CUL1, RBM3, ZRANB2, RDX, MRPL18, PXN, EEF1D, DFFA, JAK1, ACAT2, CTSB, OGFOD1, BZW1, NCAPG, TOLLIP, UPF1, THYN1, MTPN, MRPS9, UNC45A, SLC4A1AP, ROCK1, UBE2D3, NME2, GNAS, NUCLEOLIN, RBM5, DNAJC9, LAP3, RRBP1, GSR, MRPL49, MRPS16, TSN, TSSC4, DCTN5, PCMT1, SRP72, OXSR1, RPL10, SOD1, PHB2, NASP, RPRD1A, SLC25A5, MRPL9, ABCF2, NIPSNAP2, HINT2, DYNLRB1, PMM2, DCXR, TALDO1, ANP32B, PNPO, HSPA4L, SSR1, ANAPC7, LSM14A, NMD3, UBAP2, NKTR, CTBP1, LARP4, PLK1, YBX1, MCM3, EDC4, G6PD, MMUT, RPS4X, PHF5A, CBX5, USP15, VPS4B, STOML2, TCOF1, LCA5, FLNB, DDX24, MAPK15, PSMD14, SEC23B, COPB1, MRGBP, PSMD5, NDUFS5, APRT, DNAJA3, SKIC8, RPS25, PRPS2, AP2M1, EMD, NTPCR, DAP3, DNAJB11, PCNA, DSTN, FLII, ARPC3, BYSL, GLG1, RELA, RPS24, ZC3H15, IPO9, DUT, AP1M1, TMOD3, CNDP2, SHTN1, SPEN, RAE1, THOP1, CHORDC1, RPL27, AIMP1, NUDC, ITPRID2, GPD2, PGD, GNAI2, PAWR, ACAT1, RNF40, RPL6, MRPL1, SEC22B, SELENOF, SEC16A, CCDC47, MTHFD1L, LMAN2L, CPNE1, WDR18, RAB14, MYL1, GNL3, SF3B3, MTMR14, NMT1, UCHL1, RFC5, LSG1, ESD, EXOSC1, PPP1R10, STAT1, DECR1, NDRG1, LSM5, TRIM21, ATP5PD, NCOA5, SEL1L, PPP1R9B, SERBP1, RNMT, SCAMP3, RPS23, DPYSL2, SUMO2, NDUFB5, PRC1, MVP, DICER1, SERPINB6, RRP15, RPL11, FKBP10, YME1L1, VASP, IDE, VCL, CDK4, CSNK1A1, TMED10, NCKAP1, SEC11A, KLC1, VCP, MSN, ADNP, TJP1, GSTO1, NOC4L, SUCLG2, QTRT2, SRPK1, CARHSP1, CYC1, ACAD9, ETFA, EPPK1, BANF1, HM13, IMMT, MRPL2, POTEJ, NDUFS6, SRSF5, LIG1, CPSF7, SLC2A3, EXOSC4, MRPL19, RPL17, VARS1, PRPF4, HADHA, EIF1, PPA1, EFHD2, PFDN6, CLPTM1, RPL9, GNAI3, MRPL44, UMPS, CAPRIN1, EIF3L, PSMD11, MRPS31, POLR2H, PMPCA, RBMXL1, ARF5, RAB35, ATP5MF, GFM1, UQCRH, SSU72, SLC25A3, CPT1A, FTH1, DYNC1LI1, WDR33, POLR2E, SEPTIN2, DCTPP1, PPID, ZNF185, CDC5L, VPS26A, PA2G4, VPS18, EGFR, ZNF326, IGF2R, LGALS1, MKLN1, SLC3A2, CTPS1, SCYL1, ZNRD2, GLS, ST13, UBE2T, SNX6, ANKEF1, SSBP1, RPL18A, PPP3CA, PSMD2, GTPBP1, NSF, RRM1, CPOX, PLS3, SQSTM1, DDX6, SLBP, PIP, SPCS2, KTN1, DNPH1, CKAP4, HNRNPA0, COPS2, UFC1, VDAC3, PYCR3, RAB7A, CHP1, CPSF6, NDUFB9, RAB2A, EFTUD2, CAVIN1, HSPBP1, NDUFA8, PTRH2, ZMPSTE24, USP39, TRIM25, MMS19, USP7, MRPL4, GRPEL1, NSDHL, TPT1, CYRIB, BOD1L1, LMAN2, MRPL24, RPL35, ARHGAP12, MRPL12, PYGL, CALD1, COMT, TPX2, YARS1, POLR2L, TXNL1, RPS3A, LASP1, PAFAH1B1, ATP6V1G1, MOV10, SNX1, LGALS3BP, IDH2, PLOD1, PPIB, RPS21, MRPL11, PPIG, THOC3, MRPL3, HNRNPUL2, RPL13, HLA-B, DNPEP, UQCR10, EIF3A, LSM8, YTHDC1, CAMK2G, GTF3C1, STRN3, MTHFD1, WDR1, RTN4, POP1, NAA15, PHPT1, LMAN1, TRIM23, PTK2, MYO5C, RRP12, MRFAP1, HNRNPD, CAPN1, GLUL, TM9SF4, ARF4, CWC25, TCEA1, MUC16, TSLIG3A, MAT2A, INPP5K, OCIAD1, SPCS3, H3-7, CTH, NHP2, PAFAH1B2, DLD, YTHDF3, CAT, PAICS, CDC40, PGAM1, COX7A2, MIF, RACK1, ARF1, CLIC4, AHCTF1, DDX46, ATP6V1D, STEEP1, CDK11B, PSMB6, HSPA4, GAR1, ERP29, USP10, CDCP1, UGDH, PPAT, EPB41L2, MRPS28, PGP, CPS1, ACSL3, SUB1, TMOD2, NSUN2, EIF3K, SFXN1, HTATSF1, PCYT1A, MT-CO2, MRPS22, GLMN, E2F7, ECI1, ATP1B1, CCAR1, FAU, TFAM, SNIP1, SORD, CSRP2, MRPL37, GAK, UBA1, SERPINH1, TTC27, ACSL4, WDR12, SYPL1, ITGB4, AFG2A, TFG, CRKL, MARK1, RPS9, GLUD1, PDE12, WDR43, PSMA6, NDUFS7, SAE1, STUB1, DNAJB4, IVNS1ABP, CTTN, GEMIN5, SSB, RPN2, ATP5MK, MRPL38, MCM7, ATIC, AIMP2, ASNS, DHCR24, WRNIP1, DSC1, TYMS, SCAF11, TCF25, PPP1R8, MAT2B, NOP58, EEF1G, KRI1, MSH6, SMYD5, IARS2, AIF1L, PAIP1, RCL1, XPO5, EIF6, RHOA, GYS1, GCN1, TPM1, TAF2, HDDC2, TOR1AIP1, NKRF, DRG1, DNAJC7, RNF213, RPP30, EIF2AK2, TMED9, PPIL4, PEPD, ALYREF, BAG3, RTF2, SMS, KPNA3, ATP5F1A, NABP1, TBK1, NEDD8, PSMA4, LDHA, CALU, DDX1, PDIA3, SUCLG1, PSMC4, FNTA, SERPINB1, ANXA1, FARSA, POR, GOT2, PTGES3, RBM12, PRPSAP2, CSNK1D, RPL37A, ANP32E, CYB5B, AK4, KDM3B, EXOSC10, CAPNS1, PEBP1, CSNK2A2, SLC2A1, DPM1, DAZAP1, HK2, EIF2B3, LRWD1, PRDX3, YTHDF2, PDP1, MRPL39, DNAJB1, TM9SF2, PPP6C, H3C15, CCDC6, EPHA2, RRM2, VAMP7, UBA2, UTP14A, EXOSC7, GGCT, EXOSC3, MAPK1IP1L, PACSIN3, ECHS1, FBXO22, DHX8, RTCB, SLC16A1, RCC1, VTA1, SNU13, ATP2A2, DLST, PPP2R2A, FBLL1, COPS6, PDLIM7, PSMA7, EIF3J, AHCYL1, ANKHD1, GSK3A, ECH1, GGH, NOSIP, P4HA1, TBCD, NSRP1, UFD1, EIF3C, RPS10, NHLRC2, RRP1, PPME1, ETHE1, MAPK1, NDUFS2, TOMM22, PRPF8, TMEM33, PSMB7, PNO1, ASF1A, DCTN6, UQCRC2, COPS5, LAMP2, MYH9, NCBP2, NAT10, CD2AP, GLO1, EIF1AX, MGME1, CUL4B, SNRPA, LENG8, RO60, DDX20, LANCL2, CDC42, KATNAL2, EEF1E1, EMC2, PRKCSH, RBFOX1, ISG15, PRDX4, PPP1R12A, DCAF7, PTS, ANXA6, RBM6, MPRIP, PDHB, UTS2, U2AF1, CDKN2A, ARL6IP4, CAD, HMGA2, FKBP5, MCMBP, RPS26, RNH1, TNPO3, VAPB, DOCK7, PDCD11, ADSL, RBL1, TSNAX, WDR6, PHC2, CKB, MRPL15, MCM4, BUD31, NDUFV1, PFKL, ARAF, MCM5, CNN3, MRPS17, ISCA2, MYO1C, ZNF706, ACOT9, TECR, STX18, STMN1, SRPK2, EIF4E, CDK9, AP3M1, ZC3HAV1L, RALA, PPIL1, ENOPH1, DDB1, ADSS2, CAPN2, CPNE3, P4HA2, MBD3, FARSB, RPS5, OAS3, DYNC2H1, ATP5MG, RAB10, ALDH2, UBR7, RHOC, NUDT5, GRWD1, ACLY, GSPT1, WBP11, RPL7, GBE1, PLCD3, RPL4, GCLM, DDI2, MACROD1, GRSF1, TSFM, PGAM5, GPX1, CDK2, CCND1, MYLK, SF3B4, MRPL50, FHL2, GTPBP4, RPLP1, ETF1, PFDN5, PRRC2C, P4HB, PSMD1, DBN1, CAND1, CLIC1, IMPDH1, CTSD, CRIP1, DGLUCY, NELFE, MRPL23, CALCOCO2, EIF5A, CHMP1A, NDUFA5, CROCC, RBM42, DGCR8, GPRC5A, SERPINB9, ERLIN1, KPNA6, ATP6V1C1, PFDN2, RPL3, DNTTIP2, CDC73, LSM4, IBA57, EXOSC8, CDC20, SRP68, ESYT1, RPL8, OGA, PLOD3, VBP1, RAB21, SREK1, CS, DCPH1, ITGA3, MRPS23, EBNA1BP2, PLPBP, HSPH1, UTP6, ANXA11, RPL36, XRN2, TOMM34, XRCC5, MRPS2, HPRT1, PRDX2, SSR3, TOP1, JMJD6, ARPC5L, ATP5PB, HSD17B12, NT5C2, CYCS, LBR, RPL34, NDUFS3, WDHD1, NUFIP2, EIF5B, NOC2L, PFKM, CCDC124, EIF5, PDHA1, STXBP2, ADIRF, PRRC2A, SH3KBP1, NUP93, TACC3, CNOT1, PSMA5, PDAP1, TPI1, CRTAP, PARK7, PSPC1, PARN, NUP98, TBC1D32, DCTN4, THUMPD3, SUCLA2, SEPTIN7, CAPZA2, SFXN3, IARS1, ACTR1B, PSMC5, CREB1, PPHLN1, SUPT5H, S100P, RPS19, MRPS6, SNRPD3, CSRP1, CTNNB1, SNAP23, CENPV, DIMT1, NME1, CSNK2B, DDX18, AK2, PSMD6, MTX2, UTP4, NR2F2, AP3D1, AP3B1, GSPT2, SF3B6, ACOT7, GPKOW, ATP5PO, RPL31, TRA2A, TWF1, MRPL14, CAST, SRP54, RPL18, MAGEB2, CUL2, NUBP2, NOB1, OSTC, HELLS, PSMC2, PBDC1, SNRPC, TOMM20, UBA6, SEPTIN9, CSDE1, PRPF6, KIF2C, RPL32, AGO2, AHCY, JUP, GFPT1, MFAP1, UCK2, COPE, COX5A, RPL30, LETM1, RRP9, FERMT1, MSH2, HP1BP3, FAF2, PSMD7, SMTN, S100A9, PYGB, SRRM1, PGK1, NUP88, DSG2, DERL1, TOMM40, ANLN, TARS1, COX5B, SP100, STAT3, CTNND1, MDH1, YARS2, SSR4, PGLS, ERAL1, MRPS10, IPO4, MNAT1, ESRP2, CRNKL1, HNRNPAB, ARL8B, ATXN2L, NQO1
